Paper: PMC3377079
Source: Rummagene, which extracts columns of genes from supplementary tables. Genes are given as human symbols even where the study used another organism, and not in the table's order.

Column: emmm0003-0334-SD1.pdf-1-Gene_Symbol
Caption: normal mucosa (see Materials and Methods and Supporting Information). Unsupervised principal component analysis (PCA; **Fig 1**)
Genes (45): AKR1B10 ARG2 ASF1B B4GALNT2 CDC20 CDC6 CENPN CYP2C18 DNA2 DNAJC8 DTL FAM111B FANCI FGFBP1 GINS1 HBB HGF HMOX1 HSD3B2 KCTD16 L1TD1 MAD2L1 MELK MEP1B MMP1 MMP10 MMP3 NETO2 OLFM4 PBK PCLAF PNMA2 PSAT1 RFC3 RPSA RRM2 SLC25A33 SLC38A4 SLC39A2 SLC51A SLC7A5 SPINK4 STEAP1 TIGAR TUBA3E

Column: emmm0003-0334-SD1.pdf-3-SI
Caption: normal mucosa (see Materials and Methods and Supporting Information). Unsupervised principal component analysis (PCA; **Fig 1**)
Genes (52): ADAMDEC1 ADH1B ADH1C ANO5 B3GALT5 B3GNT7 C3 CA1 CA2 CCL19 CCL21 CD69 CEACAM7 CFH CHGA CLDN8 CP CR2 CXCL13 CYP3A4 DPP4 F13A1 FN1 GLDN GPR174 GUCA2A INSL5 ITLN1 LGALS2 LIFR MS4A12 MT1H MT1M NR5A2 PCK1 PLA2G10 PLAAT4 PYY RGS2 SCNN1B SELENOP SEMA3D SLC15A1 SLC17A4 SLC26A2 SLC4A4 SPON1 SST TMEM236 TPH1 TRPM6 UGT2B17

Column: emmm0003-0334-SD1.pdf-4-HOXB13
Caption: normal mucosa (see Materials and Methods and Supporting Information). Unsupervised principal component analysis (PCA; **Fig 1**)
Genes (35): ABCG2 ANKRD36B CA4 CD3E CD3G CD96 CPB1 CPNE8 DOCK10 DUSP1 EDIL3 EFEMP1 EPB41L4A GIMAP7 GOLGA8B GREM1 HEPACAM2 IL7R MS4A8 NEUROD1 PAG1 PDZK1 PLA2G2A PRKAA2 PTPRC RGS1 RHOQ RNF152 SAMD9 SLC28A2 SMOC2 TMEM200A VNN1 ZG16 ZHX2
